Gene lists read by software from the paper's tables and supplementary files (Rummagene). Names were converted to human gene symbols, whatever the organism studied; row order is not kept.

Genes (28): BTK, FES, ITK, PTK2, CDK7, AAK1, TEC, PTK2B, CDK12, CDK2, WEE1, FLT3, GAK, FER, CDK6, CDK4, LCK, LIMK2, BLK, AURKB, MARK2, PRKAA1, CDK17, ULK1, CDK9, CDK5, AURKA, CDK13
Column: v1.xml-Table_1-Unnamed_0

Paper: PMC6427047
